Paper: PMC12650149
Gene lists read by software from the paper's tables and supplementary files (Rummagene). Names were converted to human gene symbols, whatever the organism studied; row order is not kept.

Column: biomedicines-13-02778.nxml-Table_1-Gene_Name
Genes (8): CCR4 CHRM3 CYP2C9 FASN GABBR1 HPGD KCNN4 PRKCE
